Paper: PMC3652032
Gene lists read by software from the paper's tables and supplementary files (Rummagene). Names were converted to human gene symbols, whatever the organism studied; row order is not kept.

Column: ahg0077-0268.nxml--Unnamed_1
Caption: 0.011; and OR = 1.29, 95% CI: 1.03–1.63, p = 0.025 respectively in TEENAGE (**Table 1**)  TEENAGE association summary statistics for BMI and childhood obesity associated lociNearest geneFTOTMEM18MC4RGNPDA2BDNFNEGR1SH2B1ETV5MTCH2KCTD15SEC16BTFAP2BFAIM2NRXN3RBJGPRC5BCMAP2K5QPCTLTNNI3KSLC39A8FLJ35779LRRN6CTMEM160FANCLCADM2PRKD1LRP1BPTBP2MTIF3ZNF608RPL27ANUDT3OLFM4HOXB5
Genes (32): BDNF, CADM2, DNAJC27, ETV5, FAIM2, FANCL, FTO, GNPDA2, HOXB5, KCTD15, LINGO2, LRP1B, MAP2K5, MC4R, MTCH2, MTIF3, NEGR1, NRXN3, NUDT3, OLFM4, PRKD1, PTBP2, QPCTL, RPL27A, SEC16B, SH2B1, SLC39A8, TFAP2B, TMEM160, TMEM18, TNNI3K, ZNF608
